Source: Rummagene, which extracts columns of genes from supplementary tables. Genes are given as human symbols even where the study used another organism, and not in the table's order.

Genes (26): AATF, ADORA2A, ALS2, ANKS6, CACNA1C, CASK, CDH8, CPNE4, DPP4, EMP2, EPB41L2, EVI5, FAR1, FASN, HERC1, KCNMB2, LDB3, NEO1, PAK3, PTPN5, RNF43, RORA, SLC2A9, TACC3, TECRL, ZBTB20
Column: 41467_2025_58617_MOESM1_ESM.pdf-1-Gene

Genes (58): AATF, ADGRB3, ADORA2A, ALS2, ANKS6, BRSK2, CACNA1C, CASK, CDH8, CDK6, CFAP61, CNTNAP5, CPNE4, DPP4, DYNC1H1, EIF4ENIF1, EMP2, EPB41L2, EVI5, EXOC3L4, FAR1, FASN, FSTL4, GALNTL6, GPR22, HERC1, INTS12, IRAG2, ITPK1, KCNMB2, LDB3, LMBR1, LRP4, MAEA, MGRN1, MSL2, MYBBP1A, MYBPC3, NEO1, OSBPL6, PAK3, PPM1H, PRTG, PTPN5, RALYL, RNF43, RORA, RSF1, RSPH14, SLC2A9, SLC5A1, SPEN, TACC3, TECRL, UBE2K, ZBTB20, ZFAND3, ZNF280D
Column: 41467_2025_58617_MOESM4_ESM.xlsx-climate_associated_SNPs_info-gene_ID

Paper: PMC11993763
